Paper: PMC4360167
Gene lists read by software from the paper's tables and supplementary files (Rummagene). Names were converted to human gene symbols, whatever the organism studied; row order is not kept.

Column: mv-v21-293.pdf-3-Unnamed_0
Genes (7): IL13 IL15 IL4 IL5 IL6 IL6R IL7
